Paper: PMC6537224
Gene lists read by software from the paper's tables and supplementary files (Rummagene). Names were converted to human gene symbols, whatever the organism studied; row order is not kept.

Column: 12951_2019_504_MOESM1_ESM.docx-0-Unnamed_0
Caption: CardAP-EVs were isolated by a stepwise centrifugation of the conditioned media (Fig. **1**)  Additional file 1. Additional figures and table
Genes (96): ABCE1, ACLY, ACTB, ACTN1, ALDOA, ANXA1, ANXA2, ANXA4, ANXA5, ANXA6, AP2A1, APOA1, ARF1, ARPC2, ARPC3, C6orf58, CAB39, CAP1, CCT6A, CD276, CDC42, CDCP1, CPNE1, DPP4, DYSF, EEF1A1, EEF2, EHD2, EVA1B, FAS, FLNA, FSCN1, G6PD, GNA11, GNA13, GNAI2, GNAI3, GSTP1, IST1, ITM2B, LAMA4, LAMB1, LAMC1, LAMP1, LAMP2, LDHA, LDHB, LOXL2, MAP1B, MMP14, MVP, MYH9, MYL6, MYL9, MYO1B, MYO1C, NID1, NID2, NME2, NRP1, P4HB, PCBP1, PCBP2, PDIA3, PGK1, PLS1, PPIA, PRDX5, PSME1, PXDN, RAB10, RAB13, RAB14, RAB1A, RAB34, RAB35, RAB3B, RALA, RAP1A, RFTN1, RHOA, RHOC, RRAS, RRAS2, SERPINE1, SLC44A2, SPAG1, STOM, TGM2, TLN1, TNF, TTYH3, TYRP1, UBA1, VAT1, WDR1
